Paper: PMC6048811
Source: Rummagene, which extracts columns of genes from supplementary tables. Genes are given as human symbols even where the study used another organism, and not in the table's order.

Column: 13046_2018_810_MOESM1_ESM.doc-0-Genes_inducing_BRCAness
Caption: sensitivity of PCa cells to SAHA or veliparib, we treated PCa cells and non-malignant RWPE-**1**  Table S1. Genes Confirmed to Induce BRCAness in Prostate Non- and Cancerous Cell Lines. (DOC 51 kb)
Genes (11): ATM, ATR, BRCA1, BRCA2, BRIP1, CHD1, CHEK2, FANCA, MSH6, PTEN, RAD51B
